Paper: PMC8006563
Source: Rummagene, which extracts columns of genes from supplementary tables. Genes are given as human symbols even where the study used another organism, and not in the table's order.

Column: medscimonit-27-e929558.nxml--Regulation
Caption: cancer (Figures 2, 3). Detailed information of the 144 DEGs established is presented in **Table 1**  Common differentially expressed genes identified in gastric cancerCTSBNID2NT5DC2OLFML2BPMEPA1PRC1RAB31RARRES1S100A10SERPINH1SFRP4SPARCSPP1SULF1THBS1THBS2THY1TIMP1TOP2AVCANCOL2A1KCNJ15KCNJ16KIAA1324KLF4KRT20LIPFLOC101930400///AKR1C2LTFMAOAMETTL7AMT1EMT1FMT1GMT1HMT1HL1MT1MMT1XMT2AMUC5ACMYOCMYRFSLC16A7SLC28A2SOSTDC1SULT1C2TMPRSS2
Genes (44): ADAM28 ADGRG2 ADH1C AKR1B10 AKR1C1 AKR7A3 ALDH1A1 ALDH3A1 ALDH6A1 APOE ASPM ASPN ATP4A ATP4B AZGP1 BGN CA2 CA9 CAMK2N1 CAPN9 CCKBR CDH11 CEMIP CEP55 CHGA CHIA CKM CKMT2 COL10A1 COL11A1 COL1A1 COL1A2 COL3A1 COL4A1 COL4A2 COL5A1 COL5A2 COL6A3 CSE1L NEDD4L PBLD PDGFD PGC XK

Column: medscimonit-27-e929558.nxml--DEGs_gene_symbol
Genes (44): AADAC APOC1 CPA2 CST1 CXCL8 CYP2C18 DGKD ECT2 EPB41L4B ESRRG ETNPPL FA2H FAP FBN1 FBP2 FCER1G FCGBP FMO5 FN1 FOLR1 GC GKN1 GPNMB GPRC5C GSTA1 HDC HOXC6 HPGD IGF2BP3 IGFBP7 IGH INHBA JCHAIN KPNA2 LEF1 LY6E MEST MFAP2 PIK3C2G PXMP2 RNASE1 S100P UGT2B15 XYLT2

Column: medscimonit-27-e929558.nxml--Unnamed_2
Genes (46): COL2A1 CTSB ELAPOR1 KCNJ15 KCNJ16 KLF4 KRT20 LIPF LTF MAOA MT1E MT1F MT1G MT1H MT1HL1 MT1M MT1X MT2A MUC5AC MYOC MYRF NID2 NT5DC2 OLFML2B PMEPA1 PRC1 RAB31 RARRES1 S100A10 SERPINH1 SFRP4 SLC16A7 SLC28A2 SOSTDC1 SPARC SPP1 SULF1 SULT1C2 THBS1 THBS2 THY1 TIMP1 TMPRSS2 TMT1A TOP2A VCAN
